Paper: PMC6102482
Gene lists read by software from the paper's tables and supplementary files (Rummagene). Names were converted to human gene symbols, whatever the organism studied; row order is not kept.

Column: Table_1.XLSX-Sheet1-Gene_Symbol
Caption: expression profiles from the three RBC samples using miRNA sequencing. miRNAs with more than **1**  Differentially expressed miRNAs in purified RBC samples from the Sichuan Han, Tibet Han and Tibetan groups determined by high-throughput miRNA sequencing  Click here for additional data file
Genes (30): BECN1, CCL19, CUL2, DMTN, EPB41, EPB41L4B, ERBB4, ERG, EXOC6, FOXO1, GUCY1A1, IL10, IREB2, ITPR2, L3MBTL3, MAPK9, MDM4, NEUROD1, NOX4, PDGFA, PKNOX1, PPARGC1A, PTBP3, PTGS2, PTPN2, RAB14, RASD1, RORA, SMAD4, UBE2D1
